Paper: PMC6242290
Source: Rummagene, which extracts columns of genes from supplementary tables. Genes are given as human symbols even where the study used another organism, and not in the table's order.

Column: v1.xml-Table_2-Alligator_cDNAs
Genes (16): CACNA1H, DACH2, EMX1, FOXP1, GRIK3, ID2, LHX2, LHX9, NEFM, PROX1, RORA, RORB, SATB1, SATB2, SULF2, ZBTB20
